Paper: PMC8047542
Gene lists read by software from the paper's tables and supplementary files (Rummagene). Names were converted to human gene symbols, whatever the organism studied; row order is not kept.

Column: bsr-41-bsr20203676.nxml--Gene_symbol
Caption: genes (SERPINE1, OCLN, SHH, SERPINA1, PLAU, MMP3, ELF3 and PLAUR) were considered hub genes (**Table 1**)  The selection of hub genes using the CytoHubba pluginSERPINE1OCLNSHHSERPINA1PLAUMMP3ELF3PLAUR
Genes (8): ELF3 MMP3 OCLN PLAU PLAUR SERPINA1 SERPINE1 SHH
